Source: Rummagene, which extracts columns of genes from supplementary tables. Genes are given as human symbols even where the study used another organism, and not in the table's order.

Genes (1668): AASS, ABAT, ABCA10, ABCA12, ABCB1, ABCC8, ABCD3, ABCF1, ABHD5, ACKR3, ACOT4, ACSL6, ACTG1, ACTN4, ACVR1C, ACYP2, ADAM21, ADAM23, ADAMTS13, ADAMTS2, ADCY1, ADCY6, ADCY7, ADCYAP1R1, ADISSP, ADORA1, ADORA2A, ADPRM, ADRA1D, ADSL, AFG2A, AGPAT2, AGPAT3, AHCYL2, AHNAK, AHNAK2, AIG1, AK4, AK8, AKAP7, AKIRIN2, AKR1B10, AKR1C2, ALDH1A1, ALDH1L2, ALDOC, ALG6, ALPL, ALX4, ALYREF, AMBP, AMMECR1, AMOTL2, ANKDD1A, ANKFN1, ANKRD22, ANKRD30A, ANKRD40, ANLN, ANO1, ANO9, ANP32A, ANTXR2, ANXA13, ANXA2, ANXA8, ANXA8L1, AOAH, AP1S2, AP3B2, AP4E1, APBB2, APEH, APMAP, APOL2, ARC, ARF1, ARFGEF3, ARHGAP1, ARHGAP11A, ARHGAP11B, ARHGAP28, ARHGAP31, ARHGEF2, ARHGEF4, ARID3B, ARL4C, ARL5B, ARL6IP1, ARMH3, ARPP19, ARRDC4, ARSD, ARSG, ARVCF, ASB4, ASPHD2, ASPM, ASPRV1, ATAD2, ATAD3A, ATAD3B, ATCAY, ATF3, ATOH8, ATP10A, ATP1A3, ATP1B2, ATP2A3, ATP5F1B, ATP5MF, ATP5MF-PTCD1, ATP6V0E2, ATP6V1D, ATP8B2, ATP9A, AURKA, AURKB, AVEN, AXL, B3GAT1, B4GALNT3, BAMBI, BATF2, BCAT1, BCL11A, BCL11B, BCL2A1, BCS1L, BDKRB1, BEAN1, BEGAIN, BEX2, BEX4, BFSP1, BHLHE41, BICDL1, BLOC1S6, BMF, BMP2, BMP4, BMP6, BOP1, BPGM, BRD3, BRINP1, BRINP2, BRIP1, BTG2, BTNL9, BUB1, BUB1B, C12orf56, C1GALT1C1, C1QTNF1, C1orf35, C1orf74, C2CD4C, C2orf15, C3AR1, C4BPA, C4BPB, C4orf50, C6orf58, C8orf33, CA12, CA4, CA8, CA9, CABLES1, CABP1, CACNA1A, CACNA2D2, CACNG7, CADPS2, CALB2, CALR, CAMK2N2, CAMKK1, CAP1, CAPRIN2, CARF, CARMIL2, CARNMT1, CASP2, CASP3, CAV1, CAV2, CBFA2T3, CBLB, CBR3, CBS, CBX3, CBX6, CCDC126, CCDC136, CCDC146, CCDC149, CCDC169, CCDC169-SOHLH2, CCDC170, CCDC34, CCDC43, CCDC69, CCDC92, CCL20, CCN1, CCN2, CCN5, CCNA2, CCNB1, CCNB1IP1, CCNB2, CCND1, CCND2, CCND3, CCNF, CCP110, CCT2, CCT4, CCT5, CD33, CD37, CD40, CD55, CD68, CD79A, CD82, CD8A, CDC20, CDC25A, CDC25C, CDC34, CDC42EP5, CDC45, CDC50B, CDC6, CDCA3, CDCA5, CDCA7, CDCA8, CDH1, CDH23, CDH4, CDHR1, CDK1, CDK18, CDK8, CDKN3, CDRT4, CDYL2, CEACAM1, CEACAM6, CELF5, CEMIP, CEND1, CENPE, CENPF, CENPH, CENPM, CENPVL3, CEP152, CEP89, CES1, CES4A, CFAP157, CFAP20DC, CFL2, CGB7, CHAC1, CHAF1A, CHAF1B, CHEK1, CHGB, CHML, CHMP7, CHP2, CHRD, CHRM4, CHRNA7, CHRNB2, CHRNB4, CHRNE, CHST1, CHST2, CHST6, CHTF8, CIAO2B, CIMAP3, CIMIP2A, CIT, CITED2, CKS1B, CLDN12, CLDN3, CLDN7, CLSPN, CMPK2, CMTM6, CNIH3, CNKSR2, CNNM1, CNRIP1, CNTFR, CNTNAP2, COASY, COL13A1, COL15A1, COL22A1, COL28A1, COL4A3, COL4A5, COL5A3, COLGALT2, COLQ, COQ3, COX6A1, COX6B2, CPE, CPNE4, CPVL, CPZ, CRABP2, CRB3, CREB3L1, CREB3L3, CREB5, CREG2, CRIP3, CRISP3, CRISPLD1, CRTAC1, CRYM, CRYZ, CSF2, CSF2RA, CSF3, CST1, CSTA, CTNNAL1, CTPS1, CTSF, CTSH, CTSL, CTTNBP2, CTXN1, CWC27, CXCL2, CXCL3, CXCL8, CYB561, CYB561A3, CYB5B, CYB5R2, CYCS, CYGB, CYP1A1, CYP1B1, CYP2R1, CYP2U1, CYP3A5, CYP4F12, CYP4V2, CYS1, CYSRT1, DAAM1, DACT1, DACT3, DAPK1, DAPK2, DAW1, DAZAP1, DBF4, DBNDD2, DCDC2, DCDC2C, DCT, DDIT4L, DDX39A, DDX60, DDX60L, DENND1C, DENND2D, DEPDC1, DERPC, DGAT2, DHFR, DHX35, DIAPH3, DIRAS1, DISP2, DLAT, DLC1, DLG3, DLGAP5, DLX4, DMRTA2, DNAAF11, DNAH3, DNAJC11, DNAJC12, DNAL1, DNER, DOCK3, DOHH, DOK1, DORIP1, DPP3, DPP4, DPYSL3, DPYSL5, DRAXIN, DRC12, DRD1, DSP, DTL, DTNA, DTX1, DTX3L, DTX4, DUSP1, DUSP10, DUSP15, DUSP6, DYDC2, DYNC1LI2, DYNC2I2, E2F2, E2F8, EBF1, EBF4, EBI3, EDEM3, EDN2, EFEMP2, EFHD1, EFNA2, EFNB3, EGR3, EGR4, EHD3, EHF, EIF2AK3, EIF3C, EIF3CL, EIF5A, EIF5AL1, ELFN1, ELMOD1, ELOVL4, ELOVL7, EMID1, EML6, EMP1, EMP2, EN2, ENC1, ENHO, ENO1, ENPP4, ENTPD2, ENTREP2, EPAS1, EPB41L1, EPB41L2, EPHB6, EPOP, ERAL1, ERBB3, ERCC6L, ERMP1, ERN2, ERV3-1, ESCO2, ESPL1, ESYT3, EVI2B, EXOSC9, EXTL3, F2R, F2RL2, F8, FAAH2, FABP6, FAM110C, FAM131B, FAM171B, FAM174B, FAM177B, FAM20C, FAM221A, FAM43A, FANCD2, FANCD2OS, FAT4, FBLN5, FBN1, FBXL16, FBXO36, FBXW10, FBXW9, FCMR, FEN1, FES, FEZ1, FFAR4, FGA, FGF13, FGF19, FGFR2, FHDC1, FHIT, FIBCD1, FKBP3, FKBP4, FKBP7, FKTN, FLNA, FLRT3, FNDC11, FNIP2, FOXA3, FOXM1, FOXN2, FOXO1, FOXO4, FRMD3, FRMD5, FRRS1, FRRS1L, FSCN1, FSD1, FTCDNL1, FUNDC2, FUS, FUT3, FUT6, FXYD1, FXYD7, FYTTD1, FZD8, G3BP1, G6PD, GABARAPL1, GABPB2, GABRQ, GAL, GAL3ST1, GALC, GALNT12, GALNT16, GALNT5, GALNT9, GAPDH, GARIN1A, GAS7, GATA3, GATA5, GBGT1, GBP1, GCH1, GCLC, GDA, GDF7, GDPD1, GFRA1, GFRA2, GFY, GGCT, GGT5, GINS2, GINS4, GIPC3, GIPR, GJA3, GJB2, GK, GLCCI1, GLCE, GLE1, GLRB, GLUL, GMPR, GMPS, GNA15, GNAI2, GNAO1, GNB2, GNG7, GNGT1, GOLGA7B, GOLGA8N, GOLT1A, GOLT1B, GPAA1, GPAT3, GPN2, GPR141, GPR143, GPR146, GPR156, GPR160, GPR37, GPR4, GPR78, GPRIN2, GPS2, GPT2, GPX2, GRAMD1C, GREB1, GREB1L, GRID1, GRM4, GRWD1, GSS, GSTM3, GTPBP4, GTSE1, GXYLT1, H2AC6, H2AX, H2BC11, H2BC12, H2BC12L, H2BC4, H3-5, H3C6, H4C14, H4C15, HACD4, HAP1, HAPLN3, HAS2, HAUS1, HBE1, HBS1L, HCK, HCN4, HDAC4, HECA, HELLS, HENMT1, HERC5, HERC6, HES6, HHIP, HHLA2, HIC1, HIPK2, HJURP, HK2, HKDC1, HLA-DMA, HMBOX1, HMGN1, HMGN2, HMMR, HMOX1, HMX1, HMX3, HNRNPM, HOMER1, HOXA2, HOXA3, HOXB9, HOXC10, HOXD1, HPCAL4, HRH2, HS2ST1, HS3ST1, HS3ST3B1, HS6ST2, HSD11B1L, HSDL1, HSP90AA1, HSP90AB1, HSPA1A, HSPA1B, HSPB1, HTR7, HTRA3, ID4, IDI1, IDUA, IFI35, IFI44, IFI6, IFIH1, IFIT1, IFIT2, IFIT3, IFIT5, IFITM10, IFITM2, IFNGR1, IFNL2, IFT172, IGDCC4, IGF2, IGF2BP3, IGFBP1, IGFBP5, IGFBPL1, IGFL4, IGLON5, IGSF10, IL18R1, IL1A, IL1B, IL1R2, IL21R, IL23A, IL24, IL2RG, IL33, IL33R, IL34, IL7R, ILDR1, IMP3, INHBE, INKA2, INSIG1, INSL3, INSYN2B, IQGAP2, IQGAP3, IRF7, IRX4, ISCA2, ISG15, ISM1, ISOC1, ITFG1, ITFG2, ITGA1, ITGA10, ITGA3, ITGA6, ITGA7, ITGA9, ITGAX, ITGB4, ITGB8, ITIH6, ITPRIPL2, JPH3, KALRN, KANK2, KAT2B, KAZALD1, KAZN, KCNAB2, KCNC3, KCNE4, KCNG1, KCNH2, KCNJ2, KCNJ4, KCNK13, KCNK3, KCNK6, KCNK9, KCNMB4, KCNN1, KCNS3, KCTD19, KCTD20, KDELR3, KDM1B, KDM7A, KHDRBS3, KIAA0040, KIAA0513, KIF11, KIF15, KIF18B, KIF1A, KIF20A, KIF20B, KIF21B, KIF22, KIF2C, KIF3B, KIF4A, KIF5C, KIFC1, KIRREL2, KISS1, KLF16, KLHDC8A, KLHL24, KLHL35, KLHL4, KLHL8, KLRG1, KNL1, KNSTRN, KPNA2, KPNA4, KRT18, KRT222, KRT7, KRT8, L3HYPDH, LAP3, LASP1, LAT2, LAYN, LCA5, LCLAT1, LCN12, LCP1, LDLRAD3, LGALS3BP, LGALSL, LHFPL4, LHPP, LHX1, LHX6, LIG1, LIN28B, LINC02210-CRHR1, LIPG, LIPH, LMNB1, LMNB2, LMO2, LMX1B, LNPK, LONRF3, LOX, LPGAT1, LPXN, LRATD1, LRFN4, LRIG1, LRMDA, LRP4, LRRC32, LRRC4B, LRRN2, LSAMP, LSR, LTAP1, LTO1, LY96, LYNX1, LYPD3, LZTS3, MAFA, MAGEA2, MAGEA2B, MAGEA9, MAGEA9B, MAGEB6, MAGEC2, MAGED4, MAGED4B, MAGEH1, MAN1A1, MAN1C1, MAN2A1, MANEAL, MANSC1, MAP3K6, MAP6, MAP7D1, MAPRE1, MAPT, MASP1, MAT1A, MCEMP1, MCM10, MCM2, MCM3, MCM4, MCM5, MCM6, MCM7, MCMDC2, MEAK7, MED12L, MED20, MEGF11, MEIOB, MEIOSIN, MESP2, MET, MFHAS1, MFSD2A, MGAT2, MGAT3, MGAT4C, MICALL1, MICU3, MINAR1, MINK1, MIPEP, MISP3, MITF, MKI67, MLF2, MLXIPL, MMACHC, MMP1, MMP10, MMP11, MMP2, MMP9, MMS19, MOB3B, MOCS1, MORN4, MOXD1, MPC1, MPZ, MRFAP1, MRM3, MRPL40, MS4A15, MSMO1, MT1F, MTCL3, MTMR1, MTSS1, MTURN, MUC13, MUC3A, MX1, MX2, MYBL1, MYBL2, MYC, MYCL, MYDGF, MYH9, MYLK, MYO1D, MYOF, MYOM1, MYPN, MYRF, MYT1, MYZAP, NACAD, NANOS3, NAT9, NCAPD2, NCAPG, NCAPH, NCBP2AS2, NDC80, NEBL, NEFM, NEIL3, NEK2, NES, NEU1, NEURL1B, NEXN, NFASC, NFATC2IP, NFATC4, NGFR, NHLRC3, NHSL2, NIBAN1, NID1, NID2, NIPAL2, NIPSNAP3A, NLRC4, NLRP1, NMB, NME1, NME1-NME2, NME8, NMNAT1, NMNAT2, NMRK1, NNT, NOG, NOTUM, NOVA2, NPHS1, NPIPB6, NPIPB7, NPIPB8, NPNT, NPTN, NPTX1, NPTXR, NPY1R, NPY4R, NPY4R2, NQO2, NR1I3, NR2F2, NR3C1, NR4A2, NREP, NRN1, NRP1, NRXN2, NSF, NT5C3A, NTN1, NTN5, NUAK1, NUCLEOLIN, NUDT1, NUP93, NUS1, NUTM2A, NUTM2D, NYAP1, NYNRIN, OAS1, OAS2, OAS3, OASL, OAT, OGDHL, OGFOD1, OLFM1, OLFML2B, OLR1, ONECUT2, OR2I1, ORC1, OSCAR, OTULINL, OXCT1, OXTR, P2RX4, P3H1, P3R3URF-PIK3R3, PACSIN3, PADI3, PAFAH1B2, PAGE1, PAICS, PAK3, PALD1, PAPPA2, PAQR8, PARM1, PARP1, PARP12, PARP14, PARP9, PARVA, PBDC1, PBK, PBX1, PCBP3, PCDH1, PCDHB2, PCED1B, PCLAF, PCOLCE2, PCSK6, PCSK9, PCYOX1L, PDCD1LG2, PDGFB, PDGFD, PDLIM3, PDZD4, PELI1, PER1, PEX12, PFAS, PFKP, PGBD5, PGPEP1, PHOSPHO1, PI3, PID1, PIEZO2, PIF1, PIGR, PIK3AP1, PIK3R3, PIP4K2B, PIPOX, PKIA, PKM, PKP3, PLA1A, PLA2G4A, PLA2G4C, PLAU, PLCXD1, PLD5, PLEK, PLEKHB2, PLEKHG1, PLEKHH2, PLGLB1, PLGLB2, PLIN3, PLK1, PLK4, PLSCR1, PLXDC1, PLXNA2, PLXNC1, PM20D2, PNMA3, PNMA8A, PNPT1, PODXL2, POLD2, POLE2, POLR3G, POMK, POTEE, POTEJ, POU6F1, PPARA, PPARD, PPEF1, PPIF, PPM1N, PPP1CA, PPP1CC, PPP1R14A, PPP1R14C, PPP1R1A, PPP1R1C, PPP1R3C, PPP2R1B, PRC1, PRCD, PRCP, PRDM1, PRDX1, PRICKLE1, PRIM1, PRKAG2, PRKCB, PRKCG, PRKN, PROS1, PROX1, PRR11, PRR20G, PRSS12, PRSS22, PRSS27, PRSS3, PRSS57, PRUNE2, PSD2, PSMB9, PSMC2, PSPC1, PTAFR, PTGER2, PTGER4, PTGES3, PTGFRN, PTGS2, PTH2, PTP4A3, PTPN1, PTPN11, PTPRE, PTPRN2, PTPRR, PTTG1, PUM3, PURG, PXDN, PXYLP1, PYCR1, PYGL, RAB11FIP4, RAB37, RAB39B, RAB6A, RAC2, RACGAP1, RAD18, RALGPS1, RASA4, RASA4B, RASAL1, RASD1, RASEF, RASGEF1C, RASGRP1, RASL12, RASSF10, RASSF3, RASSF4, RASSF5, RASSF8, RBBP4, RBFOX3, RBM43, RBP1, RBP4, RCC2, RCN3, RCOR2, RCSD1, RDH10, REPS2, RETREG1, RFC5, RFPL4A, RFPL4AL1, RFTN2, RGCC, RGL1, RHBDL3, RHCG, RHOD, RIGI, RILPL2, RIMBP2, RIMKLA, RIPK4, RLF, RNASEH1, RNF114, RNF144B, RNF212, RNF213, ROBO3, RPIA, RPP40, RPS11, RPS4X, RPS6KA2, RPS6KA4, RPS6KL1, RRAD, RRAGD, RRM1, RRM2, RRP1B, RSAD2, RTN2, RTN4, RYK, RYR1, S100A4, SAA2, SAA2-SAA4, SACK1A, SACK1D, SAMD12, SAMD15, SAMD9L, SAMHD1, SATB2, SAXO4, SBK1, SCAMP5, SCARA5, SCCPDH, SCD, SCG2, SCN3B, SCN4A, SCN4B, SDC2, SDK1, SDK2, SDR42E1, SEC11A, SEC14L4, SEC24A, SEC24C, SEC31B, SELE, SEMA3C, SERINC2, SERPINB2, SERPINB7, SERPINE2, SERPINF2, SF3B3, SFN, SFRP5, SFT2D1, SFT2D2, SFXN1, SGK2, SGMS2, SGPP2, SGSM1, SH2B3, SH2D3C, SH2D5, SH3BP1, SH3PXD2A, SH3RF3, SH3TC1, SH3YL1, SHANK1, SHC2, SHC4, SHCBP1, SHH, SHISA9, SHISAL1, SHOX2, SHROOM2, SIDT1, SIRPB1, SKA3, SKIL, SKP2, SLAIN1, SLAMF7, SLBP, SLC13A5, SLC16A11, SLC16A13, SLC16A2, SLC17A7, SLC1A1, SLC1A2, SLC1A4, SLC22A17, SLC22A31, SLC25A13, SLC25A16, SLC25A44, SLC25A45, SLC26A9, SLC2A13, SLC30A3, SLC31A2, SLC35D1, SLC3A2, SLC40A1, SLC4A11, SLC51B, SLC52A1, SLC5A5, SLC6A1, SLC6A12, SLC6A15, SLC6A17, SLC7A10, SLC7A11, SLC7A5, SLC8A1, SLC8A2, SLCO2B1, SLF2, SLFN12L, SLFN5, SLIT1, SLIT2, SLPI, SMAD9, SMC1A, SMC4, SMCO2, SMG6, SMIM24, SMIM3, SMIM39, SMN2, SMOC1, SMPDL3B, SNAP91, SNCA, SNCG, SNED1, SNRNP25, SNRPB, SNX16, SORBS3, SOX4, SOX7, SOX8, SP100, SP110, SPAG5, SPANXB1, SPC24, SPINT1, SPTBN4, SPTSSB, SQLE, SSRP1, SSTR2, ST6GAL2, ST6GALNAC2, STAC, STAC2, STAC3, STARD4, STARD8, STAT1, STAT2, STAT5A, STEAP3, STMN4, STOX1, STRAP, STX11, SUCLG1, SUCO, SURF1, SUSD4, SUSD6, SUV39H1, SVBP, SWT1, SYCP2, SYDE1, SYN1, SYNC, SYNGR3, SYNM, SYP, SYT1, SYT5, SYT7, SYT9, TACC3, TAF5L, TAP2, TBC1D8B, TBCD, TBX3, TBXAS1, TC2N, TCEAL5, TCIM, TCN1, TCP1, TCP11X1, TCP11X2, TCTN2, TDO2, TDRD5, TEAD2, TEDC2, TENT5A, TEX19, TFAP4, TFF1, TFR2, TGFBR3, TGM2, THAP11, THAP2, THEMIS2, THRB, THSD7A, THY1, TIGD1, TIMCC, TIMM10B, TIMP1, TIMP3, TINCR, TJP3, TK1, TLDC2, TLE2, TLR2, TLR4, TLR5, TM4SF4, TM9SF1, TMC4, TMEFF1, TMEFF2, TMEM108, TMEM117, TMEM121B, TMEM130, TMEM145, TMEM14B, TMEM150C, TMEM151A, TMEM163, TMEM164, TMEM169, TMEM170B, TMEM171, TMEM178B, TMEM179, TMEM221, TMEM245, TMEM255A, TMEM26, TMEM38A, TMEM41B, TMEM45A, TMEM52B, TMEM59L, TMEM61, TMEM86A, TMEM94, TMTC2, TNFRSF1B, TNFRSF21, TNFRSF9, TNFSF15, TNRC6C, TNS2, TNS3, TNS4, TOMM40, TOMM40L, TOMM5, TONSL, TOP2A, TP53INP2, TP63, TPK1, TPM1, TPPP3, TPST1, TPX2, TRAF1, TRANK1, TRAP1, TREX1, TRIB2, TRIM14, TRIM15, TRIM22, TRIM31, TRIM34, TRIM59, TRIM6-TRIM34, TRIM73, TRIM74, TRIP13, TRMT10A, TRO, TROAP, TRPM8, TRPV3, TSACC, TSC22D3, TSEN34, TSPAN10, TSPAN11, TSPAN14, TSPAN15, TSPAN2, TSPAN33, TSPAN6, TSPO, TSPYL4, TSPYL5, TTC13, TTC39B, TTC9, TTF2, TTLL6, TTLL7, TTYH2, TUB, TUBA1B, TUBA1C, TUBA4A, TUBB3, TUBB4B, TUBB6, TUBB8, TUBG1, TXNDC17, TXNIP, TXNRD1, TXNRD3, UACA, UBA7, UBD, UBE2C, UBE2QL1, UBE2S, UCK2, UGT8, UHRF1, ULBP1, ULBP3, UNC13A, UNC13D, UNC5B, UNC93B1, UNG, UPK1A, UPK1B, UPK3B, UQCC3, USH1C, USH1G, USP18, USP38, UST, VCAM1, VCX, VCX3A, VCX3B, VCY, VCY1B, VDAC1, VDAC2, VLDLR, VNN1, VPS11, VSIG1, VSTM2L, VWA3A, VWA5B2, WDCP, WDR76, WEE1, WIPF3, WIPI1, WNK3, WNT11, WSCD1, XRCC2, YBX2, YPEL2, YWHAB, ZBED3, ZBTB42, ZCWPW2, ZDBF2, ZDHHC18, ZFHX2, ZFP92, ZFR2, ZFYVE26, ZMAT3, ZNF107, ZNF117, ZNF197, ZNF28, ZNF365, ZNF367, ZNF470, ZNF488, ZNF512B, ZNF554, ZNF570, ZNF571, ZNF583, ZNF585A, ZNF585B, ZNF641, ZNF697, ZNF700, ZNF813, ZNF841, ZNHIT2, ZNRF1, ZSWIM5, ZWINT
Column: media-3.xlsx-A549_DEG-Unnamed_0

Genes (1669): AASS, ABAT, ABCA10, ABCA12, ABCB1, ABCC8, ABCD3, ABCF1, ABHD5, ACKR3, ACOT4, ACSL6, ACTG1, ACTN4, ACVR1C, ACYP2, ADAM21, ADAM23, ADAMTS13, ADAMTS2, ADCY1, ADCY6, ADCY7, ADCYAP1R1, ADISSP, ADORA1, ADORA2A, ADPRM, ADRA1D, ADSL, AFG2A, AGPAT2, AGPAT3, AHCYL2, AHNAK, AHNAK2, AIG1, AK4, AK8, AKAP7, AKIRIN2, AKR1B10, AKR1C2, ALDH1A1, ALDH1L2, ALDOC, ALG6, ALPL, ALX4, ALYREF, AMBP, AMMECR1, AMOTL2, ANKDD1A, ANKFN1, ANKRD22, ANKRD30A, ANKRD40, ANLN, ANO1, ANO9, ANP32A, ANTXR2, ANXA13, ANXA2, ANXA8, ANXA8L1, AOAH, AP1S2, AP3B2, AP4E1, APBB2, APEH, APMAP, APOL2, ARC, ARF1, ARFGEF3, ARHGAP1, ARHGAP11A, ARHGAP11B, ARHGAP28, ARHGAP31, ARHGEF2, ARHGEF4, ARID3B, ARL4C, ARL5B, ARL6IP1, ARMH3, ARPP19, ARRDC4, ARSD, ARSG, ARVCF, ASB4, ASPHD2, ASPM, ATAD2, ATAD3A, ATAD3B, ATCAY, ATF3, ATOH8, ATP10A, ATP1A3, ATP1B2, ATP2A3, ATP5F1B, ATP5MF, ATP5MF-PTCD1, ATP6V0E2, ATP6V1D, ATP8B2, ATP9A, AURKA, AURKB, AVEN, AXL, B3GAT1, B4GALNT3, BAMBI, BATF2, BCAT1, BCL11A, BCL11B, BCL2A1, BCS1L, BDKRB1, BEAN1, BEGAIN, BEX2, BEX4, BFSP1, BHLHE41, BICDL1, BLOC1S6, BMF, BMP2, BMP4, BMP6, BOP1, BPGM, BRD3, BRINP1, BRINP2, BRIP1, BTG2, BTNL9, BUB1, BUB1B, C12orf56, C1GALT1C1, C1QTNF1, C1orf35, C1orf74, C2CD4C, C2orf15, C3AR1, C4BPA, C4BPB, C4orf50, C6orf58, C8orf33, CA12, CA4, CA8, CA9, CABLES1, CABP1, CACNA1A, CACNA2D2, CACNG7, CADPS2, CALB2, CALR, CAMK2N2, CAMKK1, CAP1, CAPRIN2, CARF, CARMIL2, CARNMT1, CASP2, CASP3, CAV1, CAV2, CBFA2T3, CBLB, CBR3, CBS, CBX3, CBX6, CCDC126, CCDC136, CCDC146, CCDC149, CCDC169, CCDC169-SOHLH2, CCDC170, CCDC34, CCDC43, CCDC69, CCDC92, CCDC92B, CCL20, CCN1, CCN2, CCN5, CCNA2, CCNB1, CCNB1IP1, CCNB2, CCND1, CCND2, CCND3, CCNF, CCP110, CCT2, CCT4, CCT5, CD33, CD37, CD40, CD55, CD68, CD79A, CD82, CD8A, CDC20, CDC25A, CDC25C, CDC34, CDC42EP5, CDC45, CDC50B, CDC6, CDCA3, CDCA5, CDCA7, CDCA8, CDH1, CDH23, CDH4, CDHR1, CDK1, CDK18, CDK8, CDKN3, CDRT4, CDYL2, CEACAM1, CEACAM6, CELF5, CEMIP, CEND1, CENPE, CENPF, CENPH, CENPM, CENPVL3, CEP152, CEP89, CES1, CES4A, CFAP157, CFAP20DC, CFL2, CGB7, CHAC1, CHAF1A, CHAF1B, CHEK1, CHGB, CHML, CHMP7, CHP2, CHRD, CHRM4, CHRNA7, CHRNB2, CHRNB4, CHRNE, CHST1, CHST2, CHST6, CHTF8, CIAO2B, CIMAP3, CIMIP2A, CIT, CITED2, CKS1B, CLDN12, CLDN3, CLDN7, CLSPN, CMPK2, CMTM6, CNIH3, CNKSR2, CNNM1, CNRIP1, CNTFR, CNTNAP2, COASY, COL13A1, COL15A1, COL22A1, COL28A1, COL4A3, COL4A5, COL5A3, COLGALT2, COLQ, COQ3, COX6A1, COX6B2, CPE, CPNE4, CPVL, CPZ, CRABP2, CRB3, CREB3L1, CREB3L3, CREB5, CREG2, CRIP3, CRISP3, CRISPLD1, CRTAC1, CRYM, CRYZ, CSF2, CSF2RA, CSF3, CST1, CSTA, CTNNAL1, CTPS1, CTSF, CTSH, CTSL, CTTNBP2, CTXN1, CWC27, CXCL2, CXCL3, CXCL8, CYB561, CYB561A3, CYB5B, CYB5R2, CYCS, CYGB, CYP1A1, CYP1B1, CYP2R1, CYP2U1, CYP3A5, CYP4F12, CYP4V2, CYS1, CYSRT1, DAAM1, DACT1, DACT3, DAPK1, DAPK2, DAW1, DAZAP1, DBF4, DBNDD2, DCDC2, DCDC2C, DCT, DDIT4L, DDX39A, DDX60, DDX60L, DENND1C, DENND2D, DEPDC1, DERPC, DGAT2, DHFR, DHX35, DIAPH3, DIRAS1, DISP2, DLAT, DLC1, DLG3, DLGAP5, DLX4, DMRTA2, DNAAF11, DNAH3, DNAJC11, DNAJC12, DNAL1, DNER, DOCK3, DOHH, DOK1, DORIP1, DPP3, DPP4, DPYSL3, DPYSL5, DRAXIN, DRC12, DRD1, DSP, DTL, DTNA, DTX1, DTX3L, DTX4, DUSP1, DUSP10, DUSP15, DUSP6, DYDC2, DYNC1LI2, DYNC2I2, E2F2, E2F8, EBF1, EBF4, EBI3, EDEM3, EDN2, EFEMP2, EFHD1, EFNA2, EFNB3, EGR3, EGR4, EHD3, EHF, EIF2AK3, EIF3C, EIF3CL, EIF5A, EIF5AL1, ELFN1, ELMOD1, ELOVL4, ELOVL7, EMID1, EML6, EMP1, EMP2, EN2, ENC1, ENHO, ENO1, ENPP4, ENTPD2, ENTREP2, EPAS1, EPB41L1, EPB41L2, EPHB6, EPOP, ERAL1, ERBB3, ERCC6L, ERMP1, ERN2, ERV3-1, ESCO2, ESPL1, ESYT3, EVI2B, EXOSC9, EXTL3, F2R, F2RL2, F8, FAAH2, FABP6, FAM110C, FAM131B, FAM171B, FAM174B, FAM177B, FAM20C, FAM221A, FAM43A, FANCD2, FANCD2OS, FAT4, FBLN5, FBN1, FBXL16, FBXO36, FBXW10, FBXW9, FCMR, FEN1, FES, FEZ1, FFAR4, FGA, FGF13, FGF19, FGFR2, FHDC1, FHIT, FIBCD1, FKBP3, FKBP4, FKBP7, FKTN, FLNA, FLRT3, FNDC11, FNIP2, FOXA3, FOXM1, FOXN2, FOXO1, FOXO4, FRMD3, FRMD5, FRRS1, FRRS1L, FSCN1, FSD1, FTCDNL1, FUNDC2, FUS, FUT3, FUT6, FXYD1, FXYD7, FYTTD1, FZD8, G3BP1, G6PD, GABARAPL1, GABPB2, GABRQ, GAL, GAL3ST1, GALC, GALNT12, GALNT16, GALNT5, GALNT9, GAPDH, GARIN1A, GAS7, GATA3, GATA5, GBGT1, GBP1, GCH1, GCLC, GDA, GDF7, GDPD1, GFRA1, GFRA2, GFY, GGCT, GGT5, GINS2, GINS4, GIPC3, GIPR, GJA3, GJB2, GK, GLCCI1, GLCE, GLE1, GLRB, GLUL, GMPR, GMPS, GNA15, GNAI2, GNAO1, GNB2, GNG7, GNGT1, GOLGA7B, GOLGA8N, GOLT1A, GOLT1B, GPAA1, GPAT3, GPN2, GPR141, GPR143, GPR146, GPR156, GPR160, GPR37, GPR4, GPR78, GPRIN2, GPS2, GPT2, GPX2, GRAMD1C, GREB1, GREB1L, GRID1, GRM4, GRWD1, GSS, GSTM3, GTPBP4, GTSE1, GXYLT1, H2AC6, H2AX, H2BC11, H2BC12, H2BC12L, H2BC4, H3-5, H3C6, H4C14, H4C15, HACD4, HAP1, HAPLN3, HAS2, HAUS1, HBE1, HBS1L, HCK, HCN4, HDAC4, HECA, HELLS, HENMT1, HERC5, HERC6, HES6, HHIP, HHLA2, HIC1, HIPK2, HJURP, HK2, HKDC1, HLA-DMA, HMBOX1, HMGN1, HMGN2, HMMR, HMOX1, HMX1, HMX3, HNRNPM, HOMER1, HOXA2, HOXA3, HOXB9, HOXC10, HOXD1, HPCAL4, HRH2, HS2ST1, HS3ST1, HS3ST3B1, HS6ST2, HSD11B1L, HSDL1, HSP90AA1, HSP90AB1, HSPA1A, HSPA1B, HSPB1, HTR7, HTRA3, ID4, IDI1, IDUA, IFI35, IFI44, IFI6, IFIH1, IFIT1, IFIT2, IFIT3, IFIT5, IFITM10, IFITM2, IFNGR1, IFNL2, IFT172, IGDCC4, IGF2, IGF2BP3, IGFBP1, IGFBP5, IGFBPL1, IGFL4, IGLON5, IGSF10, IL18R1, IL1A, IL1B, IL1R2, IL21R, IL23A, IL24, IL2RG, IL33, IL33R, IL34, IL7R, ILDR1, IMP3, INHBE, INKA2, INSIG1, INSL3, INSYN2B, IQGAP2, IQGAP3, IRF7, IRX4, ISCA2, ISG15, ISM1, ISOC1, ITFG1, ITFG2, ITGA1, ITGA10, ITGA3, ITGA6, ITGA7, ITGA9, ITGAX, ITGB4, ITGB8, ITIH6, ITPRIPL2, JPH3, KALRN, KANK2, KAT2B, KAZALD1, KAZN, KCNAB2, KCNC3, KCNE4, KCNG1, KCNH2, KCNJ2, KCNJ4, KCNK13, KCNK3, KCNK6, KCNK9, KCNMB4, KCNN1, KCNS3, KCTD19, KCTD20, KDELR3, KDM1B, KDM7A, KHDRBS3, KIAA0040, KIAA0513, KIF11, KIF15, KIF18B, KIF1A, KIF20A, KIF20B, KIF21B, KIF22, KIF2C, KIF3B, KIF4A, KIF5C, KIFC1, KIRREL2, KISS1, KLF16, KLHDC8A, KLHL24, KLHL35, KLHL4, KLHL8, KLRG1, KNL1, KNSTRN, KPNA2, KPNA4, KRT18, KRT222, KRT7, KRT8, L3HYPDH, LAP3, LASP1, LAT2, LAYN, LCA5, LCLAT1, LCN12, LCP1, LDLRAD3, LGALS3BP, LGALSL, LHFPL4, LHPP, LHX1, LHX6, LIG1, LIN28B, LINC02210-CRHR1, LIPG, LIPH, LMNB1, LMNB2, LMO2, LMX1B, LNPK, LOC128125814, LONRF3, LOX, LPGAT1, LPXN, LRATD1, LRFN4, LRIG1, LRMDA, LRP4, LRRC32, LRRC4B, LRRN2, LSAMP, LSR, LTAP1, LTO1, LY96, LYNX1, LYPD3, LZTS3, MAFA, MAGEA2, MAGEA2B, MAGEA9, MAGEA9B, MAGEB6, MAGEC2, MAGED4, MAGED4B, MAGEH1, MAN1A1, MAN1C1, MAN2A1, MANEAL, MANSC1, MAP3K6, MAP6, MAP7D1, MAPRE1, MAPT, MASP1, MAT1A, MCEMP1, MCM10, MCM2, MCM3, MCM4, MCM5, MCM6, MCM7, MCMDC2, MEAK7, MED12L, MED20, MEGF11, MEIOB, MEIOSIN, MESP2, MET, MFHAS1, MFSD2A, MGAT2, MGAT3, MGAT4C, MICALL1, MICU3, MINAR1, MINK1, MIPEP, MISP3, MITF, MKI67, MLF2, MLXIPL, MMACHC, MMP1, MMP10, MMP11, MMP2, MMP9, MMS19, MOB3B, MOCS1, MORN4, MOXD1, MPC1, MPZ, MRFAP1, MRM3, MRPL40, MS4A15, MSMO1, MT1F, MTCL3, MTMR1, MTSS1, MTURN, MUC13, MUC3A, MX1, MX2, MYBL1, MYBL2, MYC, MYCL, MYDGF, MYH9, MYLK, MYO1D, MYOF, MYOM1, MYPN, MYRF, MYT1, MYZAP, NACAD, NANOS3, NAT9, NCAPD2, NCAPG, NCAPH, NCBP2AS2, NDC80, NEBL, NEFM, NEIL3, NEK2, NES, NEU1, NEURL1B, NEXN, NFASC, NFATC2IP, NFATC4, NGFR, NHLRC3, NHSL2, NIBAN1, NID1, NID2, NIPAL2, NIPSNAP3A, NLRC4, NLRP1, NMB, NME1, NME1-NME2, NME8, NMNAT1, NMNAT2, NMRK1, NNT, NOG, NOTUM, NOVA2, NPHS1, NPIPB6, NPIPB7, NPIPB8, NPNT, NPTN, NPTX1, NPTXR, NPY1R, NPY4R, NPY4R2, NQO2, NR1I3, NR2F2, NR3C1, NR4A2, NREP, NRN1, NRP1, NRXN2, NSF, NT5C3A, NTN1, NTN5, NUAK1, NUCLEOLIN, NUDT1, NUP93, NUS1, NUTM2A, NUTM2D, NYAP1, NYNRIN, OAS1, OAS2, OAS3, OASL, OAT, OGDHL, OGFOD1, OLFM1, OLFML2B, OLR1, ONECUT2, OR2I1, ORC1, OSCAR, OTULINL, OXCT1, OXTR, P2RX4, P3H1, P3R3URF-PIK3R3, PACSIN3, PADI3, PAFAH1B2, PAGE1, PAICS, PAK3, PALD1, PAPPA2, PAQR8, PARM1, PARP1, PARP12, PARP14, PARP9, PARVA, PBDC1, PBK, PBX1, PCBP3, PCDH1, PCDHB2, PCED1B, PCLAF, PCOLCE2, PCSK6, PCSK9, PCYOX1L, PDCD1LG2, PDGFB, PDGFD, PDLIM3, PDZD4, PELI1, PER1, PEX12, PFAS, PFKP, PGBD5, PGPEP1, PHOSPHO1, PI3, PID1, PIEZO2, PIF1, PIGR, PIK3AP1, PIK3R3, PIP4K2B, PIPOX, PKIA, PKM, PKP3, PLA1A, PLA2G4A, PLA2G4C, PLAU, PLCXD1, PLD5, PLEK, PLEKHB2, PLEKHG1, PLEKHH2, PLGLB1, PLGLB2, PLIN3, PLK1, PLK4, PLSCR1, PLXDC1, PLXNA2, PLXNC1, PM20D2, PNMA3, PNMA8A, PNPT1, PODXL2, POLD2, POLE2, POLGARF, POLR3G, POMK, POTEE, POTEJ, POU6F1, PPARA, PPARD, PPEF1, PPIF, PPM1N, PPP1CA, PPP1CC, PPP1R14A, PPP1R14C, PPP1R1A, PPP1R1C, PPP1R3C, PPP2R1B, PRC1, PRCD, PRCP, PRDM1, PRDX1, PRICKLE1, PRIM1, PRKAG2, PRKCB, PRKCG, PRKN, PROS1, PROX1, PRR11, PRR20G, PRSS12, PRSS22, PRSS27, PRSS3, PRSS57, PRUNE2, PSD2, PSMB9, PSMC2, PSPC1, PTAFR, PTGER2, PTGER4, PTGES3, PTGFRN, PTGS2, PTH2, PTP4A3, PTPN1, PTPN11, PTPRE, PTPRN2, PTPRR, PTTG1, PUM3, PURG, PXDN, PXYLP1, PYCR1, PYGL, RAB11FIP4, RAB37, RAB39B, RAB6A, RAC2, RACGAP1, RAD18, RALGPS1, RASA4, RASA4B, RASAL1, RASD1, RASEF, RASGEF1C, RASGRP1, RASL12, RASSF10, RASSF3, RASSF4, RASSF5, RASSF8, RBBP4, RBFOX3, RBM43, RBP1, RBP4, RCC2, RCN3, RCOR2, RCSD1, RDH10, REPS2, RETREG1, RFC5, RFPL4A, RFPL4AL1, RFTN2, RGCC, RGL1, RHBDL3, RHCG, RHOD, RIGI, RILPL2, RIMBP2, RIMKLA, RIPK4, RLF, RNASEH1, RNF114, RNF144B, RNF212, RNF213, ROBO3, RPIA, RPP40, RPS11, RPS4X, RPS6KA2, RPS6KA4, RPS6KL1, RRAD, RRAGD, RRM1, RRM2, RRP1B, RSAD2, RTN2, RTN4, RYK, RYR1, S100A4, SAA2, SAA2-SAA4, SACK1A, SACK1D, SAMD12, SAMD15, SAMD9L, SAMHD1, SATB2, SAXO4, SBK1, SCAMP5, SCARA5, SCCPDH, SCD, SCG2, SCN3B, SCN4A, SCN4B, SDC2, SDK1, SDK2, SDR42E1, SEC11A, SEC14L4, SEC24A, SEC24C, SEC31B, SELE, SEMA3C, SERINC2, SERPINB2, SERPINB7, SERPINE2, SERPINF2, SF3B3, SFN, SFRP5, SFT2D1, SFT2D2, SFXN1, SGK2, SGMS2, SGPP2, SGSM1, SH2B3, SH2D3C, SH2D5, SH3BP1, SH3PXD2A, SH3RF3, SH3TC1, SH3YL1, SHANK1, SHC2, SHC4, SHCBP1, SHH, SHISA9, SHISAL1, SHOX2, SHROOM2, SIDT1, SIRPB1, SKA3, SKIL, SKP2, SLAIN1, SLAMF7, SLBP, SLC13A5, SLC16A11, SLC16A13, SLC16A2, SLC17A7, SLC1A1, SLC1A2, SLC1A4, SLC22A17, SLC22A31, SLC25A13, SLC25A16, SLC25A44, SLC25A45, SLC26A9, SLC2A13, SLC30A3, SLC31A2, SLC35D1, SLC3A2, SLC40A1, SLC4A11, SLC51B, SLC52A1, SLC5A5, SLC6A1, SLC6A12, SLC6A15, SLC6A17, SLC7A10, SLC7A11, SLC7A5, SLC8A1, SLC8A2, SLCO2B1, SLF2, SLFN12L, SLFN5, SLIT1, SLIT2, SLPI, SMAD9, SMC1A, SMC4, SMCO2, SMG6, SMIM24, SMIM3, SMIM39, SMN2, SMOC1, SMPDL3B, SNAP91, SNCA, SNCG, SNED1, SNRNP25, SNRPB, SNX16, SORBS3, SOX4, SOX7, SOX8, SP100, SP110, SPAG5, SPANXB1, SPC24, SPINT1, SPTBN4, SPTSSB, SQLE, SSRP1, SSTR2, ST6GAL2, ST6GALNAC2, STAC, STAC2, STAC3, STARD4, STARD8, STAT1, STAT2, STAT5A, STEAP3, STMN4, STOX1, STRAP, STX11, SUCLG1, SUCO, SURF1, SUSD4, SUSD6, SUV39H1, SVBP, SWT1, SYCP2, SYDE1, SYN1, SYNC, SYNGR3, SYNM, SYP, SYT1, SYT5, SYT7, SYT9, TACC3, TAF5L, TAP2, TBC1D8B, TBCD, TBX3, TBXAS1, TC2N, TCEAL5, TCIM, TCN1, TCP1, TCP11X1, TCP11X2, TCTN2, TDO2, TDRD5, TEAD2, TEDC2, TENT5A, TEX19, TFAP4, TFF1, TFR2, TGFBR3, TGM2, THAP11, THAP2, THEMIS2, THRB, THSD7A, THY1, TIGD1, TIMCC, TIMM10B, TIMP1, TIMP3, TINCR, TJP3, TK1, TLDC2, TLE2, TLR2, TLR4, TLR5, TM4SF4, TM9SF1, TMC4, TMEFF1, TMEFF2, TMEM108, TMEM117, TMEM121B, TMEM130, TMEM145, TMEM14B, TMEM150C, TMEM151A, TMEM163, TMEM164, TMEM169, TMEM170B, TMEM171, TMEM178B, TMEM179, TMEM221, TMEM245, TMEM255A, TMEM26, TMEM38A, TMEM41B, TMEM45A, TMEM52B, TMEM59L, TMEM61, TMEM86A, TMEM94, TMTC2, TNFRSF1B, TNFRSF21, TNFRSF9, TNFSF15, TNRC6C, TNS2, TNS3, TNS4, TOMM40, TOMM40L, TOMM5, TONSL, TOP2A, TP53INP2, TP63, TPK1, TPM1, TPPP3, TPST1, TPX2, TRAF1, TRANK1, TRAP1, TREX1, TRIB2, TRIM14, TRIM15, TRIM22, TRIM31, TRIM34, TRIM59, TRIM6-TRIM34, TRIM73, TRIM74, TRIP13, TRMT10A, TRO, TROAP, TRPM8, TRPV3, TSACC, TSC22D3, TSEN34, TSPAN10, TSPAN11, TSPAN14, TSPAN15, TSPAN2, TSPAN33, TSPAN6, TSPO, TSPYL4, TSPYL5, TTC13, TTC39B, TTC9, TTF2, TTLL6, TTLL7, TTYH2, TUB, TUBA1B, TUBA1C, TUBA4A, TUBB3, TUBB4B, TUBB6, TUBB8, TUBG1, TXNDC17, TXNIP, TXNRD1, TXNRD3, UACA, UBA7, UBD, UBE2C, UBE2QL1, UBE2S, UCK2, UGT8, UHRF1, ULBP1, ULBP3, UNC13A, UNC13D, UNC5B, UNC93B1, UNG, UPK1A, UPK1B, UPK3B, UQCC3, USH1C, USH1G, USP18, USP38, UST, VCAM1, VCX, VCX3A, VCX3B, VCY, VCY1B, VDAC1, VDAC2, VLDLR, VNN1, VPS11, VSIG1, VSTM2L, VWA3A, VWA5B2, WDCP, WDR76, WEE1, WIPF3, WIPI1, WNK3, WNT11, WSCD1, XRCC2, YBX2, YPEL2, YWHAB, ZBED3, ZBTB42, ZCWPW2, ZDBF2, ZDHHC18, ZFHX2, ZFP92, ZFR2, ZFYVE26, ZMAT3, ZNF107, ZNF197, ZNF28, ZNF365, ZNF367, ZNF470, ZNF488, ZNF512B, ZNF554, ZNF570, ZNF571, ZNF583, ZNF585A, ZNF585B, ZNF641, ZNF697, ZNF700, ZNF813, ZNF841, ZNHIT2, ZNRF1, ZSWIM5, ZWINT
Column: media-3.xlsx-A549_DEG-Unnamed_1

Paper: PMC12621981 (part 1 of 3)
